Gene lists read by software from the paper's tables and supplementary files (Rummagene). Names were converted to human gene symbols, whatever the organism studied; row order is not kept.

Genes (7): ATP5PF, F2, F3, F5, F7, F8, F9
Column: pharmaceuticals-15-01083.nxml--Formulations; pharmaceuticals-15-01083.nxml--Formula_Code
Caption: shown in Table 2. Release kinetics of QTF from different lipospheres are shown in **Table 3**  Correlation Coefficient of release of QTF presented by different release kinetics equationsR2F1F2F3F4F5F6F7F8F9

Paper: PMC9501298
